Source: Rummagene, which extracts columns of genes from supplementary tables. Genes are given as human symbols even where the study used another organism, and not in the table's order.

Genes (2153): NR1D2 TBC1D9B BORCS7 SLTM HNRNPH3 ACSL1 NDUFS3 MALSU1 FAM32A SFT2D2 UBE2Z PHYKPL LPIN2 TMEM219 PRRC2C ARHGAP1 SH2B1 AKT2 MMAB HYAL1 DAG1 CST3 CFH IGF2 SCARB1 CSNK2B PTPN23 CPSF7 RNF5 RBM27 MBNL2 SLC39A7 RAB12 PON3 ADH1A MAX F11R VRK3 ANAPC5 ESYT1 PSMB3 CRLS1 FETUB MBP SMARCA2 SLCO1B1 HNRNPD CLU TXNDC17 TMEM129 CTDSP2 SLC35F5 ADGRF5 PDK2 ABCG8 AMACR ESRP2 NMRK1 TRMT1L SLC22A9 PEG10 TNRC6A PSMD4 RHOT2 MSRB2 KCTD3 GSR UTRN SZRD1 YIPF5 CPNE3 PMM1 CAMTA1 SNRPD2 CTSH NPC1L1 SMG1 NET1 TPCN1 WWOX DIO1 XPA TM9SF3 TM9SF2 SURF1 PPP5C C8B EPHX2 STARD4 SMLR1 SEL1L IDI1 SEM1 PPP2R1A ARPC5L ZNF44 LRRC3 ITGA5 IRF3 SGMS1 DST SEC24B UGT2B15 NNT MDH2 CNOT11 ZNF326 DGLUCY RPL10L TMEM123 HNRNPH1 INO80E MAN1A1 ZMYM4 MACF1 F12 PTCD3 ZNFX1 SRSF10 LUC7L2 CLDN12 RFC1 BNIP2 SLC30A7 PTPRF SCARB2 MPLKIP CALM2 PTPRA THRAP3 RNASE4 HPN CFDP1 HSD17B10 COA3 TBC1D14 PSME1 TENT2 OSTC CERS2 DLGAP4 MYO1C ACTR2 TBC1D2B DDOST MACROH2A1 NUB1 IP6K2 KLKB1 TFG CASP3 HECTD1 ZNF700 MRPS7 HMGN3 SNX3 SYNJ2BP NDUFS2 EHMT2 PPIA LRRC59 RDX KHNYN RNF187 ZBED6 CD81 MFF SYNGR2 MRPL44 CCNY NDUFA9 EIF3E PILRB INTS3 BOK TSPAN9 CLPX NSUN4 CHMP1B CFL2 SNX10 TIMP3 ZNF264 TNPO3 RRP36 GNE FUCA2 GGA2 NR2F6 SDHD PRCP RBM34 NDUFA6 KRCC1 CHPT1 TIPE1 PAIP1 NUCLEOLIN PJA2 ACADM ACSS3 UBE2D3 AGMO ASAH1 ATP6V1G1 SMIM17 KCMF1 RBM23 HOOK3 PRDX2 PCYT2 B4GALT5 CALCOCO1 YTHDF2 TLK1 LDLRAP1 GM2A FGGY CLDN1 SIRT2 RPS4Y1 STT3B ASXL2 PRKACB NPEPPS RING1 APEX1 EHBP1 CLEC4G TRIM27 STAT5B H4C12 GLG1 PGM1 ATPAF1 CCNDBP1 POLR2A ORM1 CLPTM1 DCXR YWHAB NHLRC3 DAZAP1 FBXW2 CLCN7 REXO2 ENG GOLGA4 NUP88 EIF5 MRPL13 ETNK2 ARPC4 EIF5A QARS1 TM7SF2 RBM19 FBXO25 SOD1 KDSR SLC39A5 EIF4A1 CHRNA4 RNPEPL1 TOM1L1 PKD2 NUP153 SAFB2 SERINC3 SVIP SLC12A4 NFKBIA PAFAH1B1 ALDH3A2 SAMHD1 IDH3B RPL13A RBP4 ANAPC16 GSTZ1 FBXO11 NRP1 APEH POLR2L CZIB HSD17B12 PARP9 C1orf115 ORMDL3 PRP4K TWF1 MSMO1 ITFG1 SUB1 GBP2 VCP TRAM1 DUSP3 UGT2B7 SFXN1 SERPING1 SLC2A2 RNASEK SEPHS2 WSB2 RAF1 ST3GAL6 FOLH1 MLLT6 HSD17B4 DIPK1A AMMECR1L CLDN14 AGMAT ATP5F1C ID2 ITPR2 ALG3 TMCO1 EIF6 MCMBP ABHD14B IL1R1 SUPT4H1 CBR1 U2SURP PTPRS ZFP36L1 PNN TMEM25 USP16 RTP3 BHMT2 ACO2 IRGQ PSMA3 PRDX5 FRMD4A OTULIN ANGPTL3 SLPI B4GALT1 ABTB2 MRPL51 LTBP3 CCNL2 VPS13D LMAN2 PGRMC1 TF TMOD3 TNFRSF1A REEP5 MINDY1 PROS1 NUMA1 ANP32A GSAP CREB3L2 GYG1 GBP7 SULT1A2 CDH5 SUMF2 SELENOP TRIM8 USF3 DCUN1D1 CYCS HBA2 ERGIC3 DYNLL2 LRIG3 SPARC GDA H4C3 PXDC1 SLC43A3 MAP1LC3B ARHGEF7 GNPAT LENG8 AADAT TOLLIP C5 ZBTB1 HACL1 BDH2 WNK1 KARS1 SDSL MFN2 BPNT2 SRSF8 MLXIP MDH1 CLSTN3 SCP2 PPHLN1 CAND1 ARG1 RIDA COG4 RTCB ST3GAL3 GABARAPL1 TPMT MTG1 FARS2 NUDT16 GNG10 RALGAPA2 TAF13 C8orf82 SNX14 NR1H3 NMD3 RASGEF1B SIRT5 ENO1 TLE5 GRB2 ARHGAP35 FUBP3 APOC3 MRPL32 BMPR2 PHRF1 SF1 COQ4 AKAP1 NR1H4 PDCD6IP TNS2 RAD21 AP2M1 CYP4V2 TEX264 LSM7 RAB26 INTS10 C8G ATG4B PRNP SPHK2 PMPCB ZBTB20 ECE1 FMO4 PAH HDAC1 SLC25A38 RHOC SCYL2 RBP1 C11orf24 TIA1 OST4 ATOX1 DUSP6 SNAPC4 TRPC4AP PRXL2A EDEM1 RBM4 IVNS1ABP PCK2 MAP3K2 RBM5 METTL17 MBNL1 PTPN18 SUPT5H HNRNPA2B1 HADH ALDH6A1 NT5E BGN FOXA3 RERE FMC1 WASL H2AC6 PC RPS6KA3 APH1A PDHB STAT6 SDC1 PRDX6 GPHN CCDC28A SLC25A23 CANX CPED1 NBPF26 CDC37L1 RASSF5 SRSF1 MRPS21 MTARC1 PRKAG1 TAF10 COPG1 MAOA EIF2S1 CHPF2 NHSL1 POLDIP2 NRBP2 SORBS2 IL6ST DPYS COPZ1 GPX1 ZC3H13 CALD1 CALU TXLNA TBC1D8 IL17RC ATP5PF EPAS1 CYLD ECI1 NARS1 MAP2K3 GNB2 DGCR2 ATXN10 GID8 JPH4 MSRB1 MRPS25 DCAF6 CYP4F3 ALDH5A1 UGT2B4 YES1 LRPAP1 HTRA2 RBM3 EDEM3 JAK1 CDK5RAP3 RPS11 FASTK ZBTB16 USF2 TOM1 METAP2 COL4A1 IPO5 H4C2 MAP1LC3A TMT1A LLGL2 GTF2A2 LARP1B GPBP1L1 LAMP1 ANAPC2 ACTR1A FMO3 FXYD1 CELF1 ATRN TIMMDC1 HNRNPC NCOR2 HPD TMBIM1 PDXK BPHL TMT1B DCTN1 DAZAP2 ADK USP4 EGLN2 SP3 VPS37B SUPT6H PGD CFHR2 AAMP BCKDHB STAG2 HNMT PABPC4 TMEM263 TMEM131L ANAPC13 LHPP SRSF6 BTD PPP1R1A GLYAT COG3 PPP1R12C ARHGEF11 LPGAT1 ABCA9 TRMT11 PSMB4 AFF1 FBXO7 TPRG1L TBCEL UBTF CLK1 SYNRG NAT2 SLC47A1 PSD4 ACP1 RPL4 FYRD1 KANSL3 COXFA4 CHMP5 DPH1 ARGLU1 PIK3R4 SDCCAG8 LRRFIP2 HSD17B13 LSS UHMK1 ANXA7 TMEM179B DYNLRB1 HHEX PCCB CDHR5 MARCO LRBA KANSL1L SQOR RARS2 UBA7 MIA3 SH3D19 PCOLCE PHF1 AP2B1 MIA2 CDC27 ADAR AKR1D1 VMP1 RNF128 CYSTM1 SNRNP70 PTTG1IP ACSL3 BIRC6 SLC25A4 HSBP1L1 TMEM176B DRAP1 ZBTB18 NID1 PRKCSH CDK12 GPKOW PPP6R3 SCD NHERF1 ENY2 RPRD1A SPOP IFITM3 SEC24C SERPIND1 PPP6C TMEM35B INPPL1 HERC4 SLC25A16 PKP4 SLC39A9 PTPN3 MAVS SEC24A EXOC4 SLC22A3 KLHDC2 TMEM135 HPX ACBD3 NPTN DNM2 GOLPH3 ABCC6 SLC46A3 FDPS TARDBP PPP4C LGR4 FBXL5 COBL C2orf72 ZNF428 PI4K2B PLAAT3 COA8 GCLC CEBPB ABCA6 PSMB7 TSN PLGLB1 TMEM248 IGFALS ECHDC2 GPC6 SPTBN1 SLC30A9 PPP1R7 ABHD15 NDUFB9 AGFG2 CCDC50 MLYCD ZBED11 GSTK1 EEIG1 KMT2E DTNBP1 IDE ECHDC1 BCKDHA PAX3 CSRP1 ACMSD SIL1 RNF169 RBM12B SMDT1 HMG20B CDC16 OGA ZMAT2 OPTN ING5 NCKAP1L SPTLC1 CHD4 LAMTOR2 PCBD1 CHDH PSMD6 RCAN1 SMC6 AP3D1 COQ10A SELENOF SMPDL3A RDH11 PTGR1 PGM3 CYP8B1 HNRNPUL1 LARP4 COPA RAC1 RABGGTB DCPS CFAP97 ARFGAP2 A1CF RAPH1 DCTN2 SURF4 RXRA AXL WRNIP1 MBD1 QKI CRELD1 CPEB2 SNX17 KDM4C GPER1 TMED7 SAFB IL13RA1 COPS5 REPS1 GSE1 CDKN1A RSPRY1 PSMA1 CPT2 CLTC C9orf78 EBP C5orf24 FGD3 ENO3 FYB2 MED13 SERF2 NUCB1 NFKB1 RAB2A ACBD4 SLC13A5 TGFBR2 TRIM56 CARNMT1 NELFB FAM177A1 HPGD AARS1 DERL2 SEC16B SPAG16 IDH2 C11orf58 RANBP3 CD53 CALCOCO2 BCL3 MRPL20 RPS13 SYNCRIP PTPN21 EMP2 H1-4 ZNF358 DEK SCAMP2 ADIPOR2 ANKRD46 LYRM1 ZC3H18 RAB5B POLR3C SORBS1 SLC22A25 HDAC6 INSR SELENOT MPPE1 RBM6 PSMD13 CDC73 ANXA6 SLC25A25 TMEM59 PLAC8 KRT8 ERCC5 AFDN CLDN23 ATP5PB H4C5 CALM1 PCCA HTRA1 GLT8D1 ADH1B SQSTM1 PRRC2A GSDMD MCM3AP NPLOC4 SF3B3 APP RUSF1 UBE2B ZMIZ1 NDUFA12 EIF4A3 RAB7A MLLT10 TNIP1 TPP1 MAGT1 ELAC2 WDR1 MTMR4 DLD MORF4L1 LAPTM4A HACD3 PDE3B DDI2 DNPEP PSMC4 ACACA JMJD1C CHCHD2 ACAD11 PPP1CB CREG1 BET1L C1S FBXW5 ACBD5 CNDP2 CCNH EIF4G1 TMEM14C MLF2 EXOC7 HNRNPU F9 KNG1 DHCR7 CECR2 HAGH TSPY1 LRRFIP1 DNAJB2 SLC35E1 PCM1 TFPI DUS1L UBA6 KLF13 WBP11 SNX9 STAU1 ATP5F1B PSMA2 DCN NUDT21 TTC39C HNRNPM TPP2 CARHSP1 MASP2 PATJ MRPL42 EHHADH DSP NOP56 SELENBP1 MRPL1 TJP2 BLOC1S1 POU2F1 ALDH9A1 SUDS3 SOAT1 UGT2B11 PDZK1 PUM1 ABI1 BIRC2 SNX6 SEC31A BLVRB DHPS ST7 SERPINC1 MRPL21 GABARAP DNASE1L3 ITM2B CRIM1 GRINA COX5A GYS2 ARFRP1 PTPN12 CHIC2 HUWE1 MPDU1 GATD3 AFM ROCK1 SNX4 SAT1 HIPK2 FBXO27 SLC35H1 NDFIP1 PTPA MARK4 TNS3 EBPL EFHD1 SREBF2 CGNL1 RTN4 OGFR STK25 ABCB1 FCGRT UBE2Q1 RPL27A NFS1 CRHBP UBE2H COPB2 DNAJC4 RNF149 SLC33A2 OGT RAB10 LARP4B SLC67A1 AIMP1 PLIN4 ILRUN MGAT2 RIPK1 XRN2 MYL6 GSTM1 ADAMTSL4 MREG USP48 HDAC3 NDUFAB1 GFUS PNPO IBTK CYB5D2 EEF1AKMT2 EBNA1BP2 FRK PID1 HNRNPL SDC3 CCAR1 TUFM SYT7 SUCLG1 ZNF22 ATP6V0D1 ETFDH CDK2AP1 SLC25A11 ZNRF2 MCEE KRR1 SH3BP5 CSNK2A3 KPNB1 RGN AP1G1 C19orf53 COX7A2L KPNA1 CD46 BABAM1 FHIP2A NAGS PITRM1 EIF3H PANK1 PPCS SND1 COPB1 TCEAL4 HSD17B7 PEX11B COBLL1 NBR1 ETFA SPEN PRPF19 NDUFS5 SLC17A4 PLD3 SNX2 ART4 AHCYL1 SLC19A3 ATP5ME CYTH1 RANBP9 PCMTD2 RAB11A MAPK1 ACAD9 CYP2C18 ANO1 GNS TCF12 EXT1 LRRC8A PRKAG2 BCKDK SGPL1 PSMA6 ARCN1 FOXP4 SYS1 COMMD9 ZYX HDHD2 GCLM VPS29 NPIPB3 CMTM6 PRDX4 MT1E ETFRF1 GTF2I GNL3 PTP4A1 CRBN POLR2F RNF103 SEC14L1 PRKACA EIF4EBP1 SF3B1 CHERP ZFP1 SPAG9 ZG16 ECPAS ANP32B KLC1 SDF4 GUCD1 DHRS3 CRK PPM1G ADGRA3 SHPK TRIM25 RBM17 CLN5 NDRG2 PEBP1 ARL5B NDUFAF3 RPN2 MYORG POLR3GL SLK ARHGAP29 EXOC3 PPP2R5E ZFC3H1 KDELR1 PPP1R15B AGL CFI SMIM15 TRIM26 XRCC5 ATXN2L TRIR GRK2 RAB18 ZFP36L2 TP53INP2 EPS8L2 LEMD3 TRPV1 RDH16 NT5C2 RMDN3 RNASEH2B TUBGCP3 RGL2 UQCC1 OSTF1 DBNL MRPL54 MTTP SHF SEPTIN2 NUGGC EAPP SFXN5 ZFR SCAMP3 SQLE TP53 APOB MGMT EIF2S3 HRG MON2 C4B CXCL16 GOLGB1 SPCS3 FAM114A1 GNPTG CPS1 BAP1 NAPA MORC3 NOTCH2 ASMTL SCO2 PIGT ALPL GHITM ARPP19 PSMA5 GPC1 PSMF1 SCML1 DNAJC11 CYP2C8 CFHR5 ATOSA AOX1 DBT CRYL1 ACAT2 ZNF277 DNAJB11 SMAD4 ORC3 RAB17 CYP51A1 PARP4 HNRNPA0 SLC38A3 RAP1A TMED2 ECH1 TUBB CYP2B6 EIF3I LUC7L3 UGDH PSMD1 NUP98 INSIG1 FXR1 FADS1 NACA SELENOO RCL1 SH3BP4 UQCRFS1 DMD SNRPB MGAT1 GAB1 GLB1 NSFL1C CRTAP GPT PNISR YPEL5 YBX2 ABHD6 SCCPDH PHLPP1 ESD RPUSD4 IMPDH2 BDH1 CYP39A1 FAHD1 PCIF1 DOK4 ENOSF1 CSDE1 STAMBP TEX261 KLF6 SMYD2 MBL2 PAWR IAH1 RB1CC1 DNAJA3 TMED5 KLF12 ARL17B FAF2 NMT1 UBQLN1 ACSM2B SERPINA11 TDP2 MOV10 PDHA1 PABPN1 MERTK ITGA9 DDX39B CFB COPE CCDC124 ANG RXRB BRPF3 ATXN7L3B NPIPB6 RAB11B SRSF7 MAT2A NUDC ATG3 FERMT2 CTTN TTC38 PHPT1 HDHD3 NFIA TMBIM4 LYSMD3 MCCC2 SLC30A1 CTNND1 EIF1 C4BPA ZNF148 ARRDC1 MTRES1 ZMIZ2 CTPS1 HSD17B2 TBX3 GNG11 FAM76B CFLAR SEC11C KHDRBS1 TRAK1 MRPS22 AHR DNAJA1 POLR2K GBA3 N4BP2L2 TMBIM6 ACOT13 MRPL37 ERLIN2 CENATAC ANKRD17 UBE3C LTBR PAPSS2 HSPA5 TUBGCP2 HMGCL TMEM259 STARD10 DMAC1 TAX1BP1 EIF4G2 RDH5 MTFR1L FMR1 USP8 TMPRSS6 TMEM258 VAPB PUM2 AP3S1 PWWP3A SMAP1 MLXIPL EDF1 APLP2 SHB SERPINA1 ATL2 ICAM1 MBTPS1 MSH3 UROS COL18A1 SMIM19 STIM1 SERBP1 PKIG DIAPH1 HACD2 MASP1 LGMN UMAD1 ZNHIT1 COPS6 NAAA RNH1 TKT HAAO NKIRAS2 NMT2 PURA VKORC1 HNRNPLL LPP SPG7 IFNAR1 RBM15B SLC25A3 SLC51A BAX KDM5D TIMM23B ELP2 CAPN5 NSDHL TSPAN4 SF3A1 CRY2 MRPL49 ARPC1A RBCK1 PECR MTSS1 TMEM208 ALDH8A1 TSLIG1 SLC39A8 ABCB4 PITPNB COX14 RBL2 MRPS18A NAP1L4 SLC35D2 PPP1R10 CTNNA1 PROC C3 PCMT1 PFDN6 SKIC8 NOL7 PFKFB1 MYH9 LRRC20 PSMB5 SRSF4 NAA60 EZR MRPS2 CA2 TMEM9 HMGCR ALDH1A1 MPP1 NBN LAMB2 UBB PPP3R1 SLC37A4 XYLB PRKAR2A TNFRSF10B ACADL TMEM106B HBP1 ATP5MF PLXNB1 MAIP1 UCHL5 SNCG BAZ2A ACY1 PAPOLA PALMD DNAJC3 POFUT2 MGAT4B AIG1 ORMDL1 TNPO1 ATP2A2 WWC2 MAPK14 MINK1 CCDC14 PABPC1L FHIP1B CMBL SMARCA1 HABP2 CAPZB CHD2 SELENOH AZIN1 PLGLB2 TRAPPC3 TSKU TARS1 ZNF444 KIF5B CD302 DDX3Y IDH1 ATP5IF1 MMUT ALB LEPROT LRRK2 TLN1 CYB5R1 TCEA2 HSDL2 TARP CNIH1 CPB2 PLPBP TMEM176A C1R EIF4H EPS15 FAM20A SSBP1 CCNL1 RALY RMND5A KYNU USP38 PMPCA SEC14L4 PTGES3 ZNF680 ACSM3 PCSK6 DARS1 RPN1 CNOT1 SRP14 GGA3 BTBD9 AQP9 SCFD1 CES2 EPB41L5 SAP18 S100A16 RBM26 LMAN1 GLYATL1 GRAMD1C FN3KRP SNX1 SAR1B SSB RFNG PDLIM2 SLF2 FOXRED2 NDUFS8 PRG4 HELZ MRPL40 IL6R SHTN1 RER1 ARF5 CD164 SLC10A5 HGS NR2F2 TRIM14 BCLAF1 G3BP2 HJV COG8 SLC31A1 ARF4 HSPA9 NCKAP1 RAPGEF1 SEC62 TMEM131 CCNB1IP1 SRSF11 FAM149A DPYD PSMC6 CCDC117 UGT2B10 CTH HNRNPK FCN3 ENPEP CD82 TSPAN6 PPA2 SCRIB AIFM1 TRIM28 ETNPPL SNRPB2 BID EIF4E2 STAB2 ABCD3 SLC35A4 ACSL5 IGFBP3 LMBRD1 SLC25A13 EIF2A PPM1A ARF1 PSMC5 ADD1 FBXO38 PREB SRD5A2 GPS1 RPS20 ACACB RAB14 ATP6V0C TMEM220 PFKL VPS36 GPLD1 PRKCZ ORMDL2 MDM2 ABCF1 TBL1X TEN1 CTSL RIOK3 USP34 SUMO3 FAM13B GPX4 RAB1A RAB5IF PPIC H1-2 MTHFS ALKBH7 CDC5L ZBTB11 COQ9 STMP1 LTAP1 AP1M1 PPIG GCC2 TMEM150A GOT1 HP1BP3 TALDO1 ANO6 TYK2 RAP1GDS1 UBE2K COMMD3 ECHDC3 EMC7 HOGA1 OTUB1 CYP1A2 ALG5 ZDHHC4 CD36 ALDH4A1 STAP2 MXD4 MCFD2 DCAF8 NKTR CAST ARL1 ZKSCAN1 HOMER2 DERL1 EML4 RMND1 RTF2 PDIA5 HMGCS2 SEMA4G ARFGAP3 IQSEC1 PXMP2 CHORDC1 FDFT1 BCAP29 TSPAN31 TECR MYLK PIM3 SMAP2 ARFGEF1 NCK1 OTC UBE4A MTARC2 NR1I2 EPN1 GSTO1 ITCH SRSF5 RBBP4 TMED10 DNAJA2 HMOX2 PFN1 NDUFA5 CENPX TMEM127 ADRA1A FNDC3A NUDT5 MAP4K4 CCNG1 CUEDC2 SCAPER ATE1 WWP1 OCIAD1 DCTD UBA52 ALCAM UQCR11 SLC25A15 ZNF140 FCN2 TXNRD1 PGCKA1 ZNF506 MYO1B GUK1 TMEM14B MRPL12 MYD88 CLINT1 RAB27A PER2 PCYOX1 OS9 ZNF391 MRPL47 USP9X CNDP1 KMO GSTA1 HSD17B6 DDX5 DGUOK RORC POR H1-10 SLC6A12 PSMB2 ATP6V1A PLG MAP4 MGST1 HEXB AREL1 VAC14 PHTF1 SETD7 AUP1 NDUFB5 ERBIN MEGF9 NT5DC1 SLC25A39 PPP2CA LSM5 SARAF GATD1 DRG1 DHTKD1 ELOVL2 LBR GANAB CUL4A STYX ATP1A1 UAP1 GRTP1 NIT1 CYP2J2 METTL3 PGAP6 MATR3 LRP3 ANKHD1 UFC1 EIF3D SEC23A H1-0 CYP2C9 TOB1 EFR3A NPIPA1 PTMS PRPSAP1 PSMA7 CPQ CFHR4 PRDX3 ITIH2 SNRNP200 SYMPK ADGRG6 CHMP2A KAT2B PHAF1 SUCLG2 FNDC5 BKGD ARF3 PRDX1 ZNF638 DCAF12 CAPNS1 PCBP2 CLIP1 GOLIM4 TAGLN2 DESI1 DCTN4 SRPRA ACOX2 TXNIP CCDC125 YIPF3 IGF1 ADSS2 ESYT2 URI1 CYP2E1 PDS5A GRHPR GNPNAT1 SLC66A3 EIF3B GFPT1 SS18 PQBP1 PSMC2 EIF3G HSD17B8 YY1 CREBZF XPO1 OPA1 AMBP ILK ACSM2A UBR4 RBM25 NCSTN POMP SRRT STOM CD63 NDUFB1 DCUN1D4 COLEC10 USO1 SEC61A1 CRCP MAN2C1 CD4 IPO8 SORBS3 GCHFR PIH1D1 ZNF516 KMT2D CPPED1 CFL1 ABCA1 CCNC CDK13 RORA ARL5A DNAJC25 CUX2 BMI1 STEAP3 ACTN1 DNAJB9 CFP CTNNB1 ETHE1 RHOB ZCCHC2 VPS35 ITGA1 DAP3 SH3GLB1 ITIH4 LAMTOR1 PCBP1 NAV2 MCCC1 TMEM37 PTK2 KLC4 PARN ADHFE1 FBH1 PHB2 PSMG2 ABCB11 CDC42EP4 TIMM10B CACUL1 DSTN GCAT RAP2C MARCHF5 SLC25A10 KLHDC10 TPST1 ARHGAP5 WDTC1 ZBTB44 CDC42SE1 PPL DENR PAN2 PRKAR1A EMC3 MGST2 LACTB2 CTSA APOH DAPK1 LMF2 ATRAID CAMKK2 VAPA F5 FRA10AC1 PSMC3 MDM4 ABCD4 SLC41A2 HIBADH SEC14L2 EIF3L CREBBP NCOA2 IST1 ATG2A TRIM5 SMARCC1 NDUFA11 DMGDH OIT3 TSC22D1 RCHY1 PPP2CB ERAP1 ADI1 ZMYM2 HNRNPR CCL15 LITAF LYPLAL1 CRAT ZNF207 HMOX1 NEK6 LIME1 B3GNT2 SCAF11 PPIB YTHDF3 NR3C1 SLC25A1 MMP15 AKR1C2 YWHAE SEC61B NF1 TCAIM LRP1 PTEN ACSS2 LDLR PPP1CC GCGR LRPPRC MAPK1IP1L MAN2A1 ADSL U2AF1 TGFBI ACIN1 HEMK1 CDH2 KCTD20 SDC2 BNIP3 TUT7 F13B ABAT HM13 FAXDC2 IRF2BP2 CCT4 MTCH1 LZIC TJP1 MITD1 STRN3 UBE4B SEC16A ASCC3 FAAP20 CYP3A43 PIPOX KLHL9 ZDHHC20 SLCO1B3 RBP5 UBE2G1 BRI3 PNPLA3 AKR1A1 HERPUD2 ADIPOR1 WBP2 MTHFD1 SAP30BP NUMB ECI2 LSG1 ILF3 TRIM24 YTHDC2 COMMD4 WDR26 SLC20A2 COX6B1 DHRS4 POLR3H ARNT CPSF6 U2AF2 TMEM109 ZNF529 XRN1 MORF4L2 MRPS28 MBD2 UBXN2B PI4KA HNRNPF UBR2 NACC2 CTSO SRP54 UBE2V2 MRPS15 CSTB NUPR1 ARRDC3 AHSG PSMD11 KIDINS220 STRAP ARL6IP1 SARS1 CYB5R3 ARAP2 CYP2C19 GINM1 MICU1 ABCC2 HINT1 PHLDB2 EVI5 ZSWIM8 CMC1 HSP90B1 REPIN1 GBE1 SPP2 FAM20C APOC1 ATP11C ANKS3 MYO18A MAGED1 FASTKD4 MRPS18B CSNK1A1 TAF15 MVD ALDH1B1 MAT1A CLK2 PSME2 SH3BP2 CARS2 PPARA PSMD12 TRAPPC1 APOL2 BANF1 SON KLHL21 NDUFV3 ATP5F1A AKR1C4 DCAF11 OVCA2 EIF1AY GRSF1 RNPEP NECAB2 TFDP2 ZNF655 FAM107B KDELR2 GGH AKT1 PGLS DENND11 ATP5MK OGDHL AKAP13 PRKCA IMMT SDHB PSMD2 BSDC1 ITPK1 EPHX1 ACOX1 RBM39 HIPK1 MAGEA3 ACTR6 CADM1 PER3 AKAP8L GPS2 SERPINA6 ATF6B SHMT2 FADS2 KDM2A VPS54 PTPRK SGSM2 DMAC2L GLOD4 NFE2L2 STAT4
Column: NIHMS2009276-supplement-inline-supplementary-material-6.xlsx-Blue_Module_Genes-SYMBOL; NIHMS2009276-supplement-inline-supplementary-material-6.xlsx-Blue_Module_Genes-SYMBOL_updated

Genes (755): SAE1 WIPF1 CCDC144A PLIN3 LNPEP FLNA TRA2A CARD8 MSH5 H3C11 ABHD17A TMEM218 EXOC6B ZAP70 PLEKHO2 PDSS1 TMSB10 CCDC91 HLA-DRB1 LAIR1 FOSL2 HLA-A CTSW RELA HSP90AB1 TRMT13 LST1 AKIRIN2 GRK5 CD40 SAMD1 H2BC7 FMNL1 FKBP1A RASAL3 EVI2B SAMD4B ZBTB38 SNW1 LUM VIM H2BC10 TCF20 IL27RA HLA-F BTN2A1 PKNOX1 GZMM GZMA PNRC1 DTX3L ARHGAP45 THEMIS COL4A2 KLRC4 LAG3 PYHIN1 RESF1 RNF166 STK17B GNG2 CTDNEP1 GLS CASP8 LBHD1 ATN1 NIN FERMT3 CD74 SRI SRGAP2B CCL4L2 TC2N ATP2A3 ARHGAP15 MDK ATP8B2 CD44 SYNPO ZC3H3 RASSF1 KLF4 EPB41L2 RABEP2 RSRP1 SYTL1 PTPN6 ARHGAP27 PFKP YPEL3 SEMA4D LPXN RPS28 TNFSF14 TAGAP CRIP1 SRGN DMWD PTK2B SP100 EVL PLEKHM1 CCL5 NUDT4 KLRG1 HECTD2 TBC1D4 MAN2B1 NLRC5 AOAH PLPP5 ARHGDIB IFFO1 NUP62 OAS1 LPAR6 CDC42SE2 BTN3A1 PRKCB CXCL11 VOPP1 ELK4 TRIM22 TNFRSF12A IRF1 NABP1 PRMT2 PLEKHO1 FGL2 REXO1 NUP50 GBP4 IFIT3 FUS ULK3 CD8B ZBTB33 IRF8 NIPA2 CCNG2 DMXL2 FTH1 HGF IFI27L2 TCP1 CAP1 BRMS1 RPL28 MAP2K5 IFI44L BACH1 SUSD6 ASNS CCR5 ANXA2 PLEKHA2 CAPRIN1 GNA13 ANKRD44 RAP1B TBC1D10B GNB4 FPR3 GIMAP7 PKM TRAF5 ARF6 VCAM1 SELL CD3D MCOLN2 IKZF1 PI4KB TAPBP PCID2 PLGRKT SNRPA TNFRSF21 CKS2 ATP2B1 PTPRC DGKZ PTP4A2 TBC1D9 EEF1D A2M VAMP1 HLA-B DYNLT1 FXYD5 TINF2 MOB3C CNN2 TAP1 JUN MXD1 MAFG RCSD1 UVRAG HCK IL2RB NLRP1 FBXO6 CCT3 ENTPD1 ACTN4 TMED3 VAV1 PARP10 COPS8 RNF38 CD58 GRN TIGIT DDX3X KAT6A FAM91A1 RPS8 LEPROTL1 JPT1 FRAT2 NCOR2 KCNAB3 ZNF101 LGALS9C SIRAL2 ENTPD4 H1-5 LILRB2 GIMAP8 GPRIN3 TGFB1 MAP2K4 SH2D1A GPCPD1 HCST SLC38A6 IZUMO4 NDE1 PLEK VASP CD37 KLRK1 AEBP2 CIMAP1B PPA1 GBP3 STK17A CD38 PRKX MRGPRD CD47 LLPH TTLL3 IL10RA SELPLG KRTAP4-2 RPS27A PILRA SFTPA2 TAF1D RNF19A PARP8 FNBP4 DYNC1H1 SRSF3 SASH3 LCK ST6GALNAC6 MICAL1 HLA-DPB1 RHBDF2 IER5 MAPKAPK2 APOL3 COL6A2 OLA1 HDAC7 H3C7 RHEB ACTA2 SAP25 OAS2 PTBP3 IL32 CST7 LAP3 GLIPR2 TNFAIP2 PTPN2 GBP5 CYTIP C1orf198 COTL1 TMC8 SLA TTC7A CALHM6 MED15 FAM111A IFIH1 RMC1 SYNE2 FCGR3A MSI2 DEDD SLC6A6 ROBO1 FGD2 FAM110A RPS24 LMNB1 PPP1R12A PITX1 DRAM1 EHD4 PTPRE AEBP1 SMAD2 ISG20 ZNF580 MYO1F CRYBG1 SLC31A2 CCND2 RPS2 SFI1 PABPC1 RAB6C ETS1 IFI30 IQGAP1 DOCK2 LY86 H3C2 FYB1 GSTP1 AKNA PLXNC1 MOB3A AKT1S1 HSPA8 FLOT2 COL5A2 ZNF714 EXOSC3 TXNDC5 GGTA1 ARHGAP4 CD96 MAP4K1 FCN1 RBM48 TAP2 IK GPATCH11 IFI16 MAP3K8 FOXO3 GNB1 CYRIB SLAMF6 AMY1A UFM1 RPS12 H3C10 OAS3 STAMBPL1 S100A6 HLA-DRA PTMA PPP2R5C ATP13A1 RBMX HLA-DOA TIMP1 UBD SLC7A7 PLCB2 SDAD1 MYSM1 JADE2 ANKLE2 CDC42 TATDN2 H3C4 SLC27A4 MVP LGALS3 CLIC1 CYBA MKNK2 CD8A LCP2 H2AC11 TFPI2 TRAPPC10 ITGAL ADNP HLA-DPA1 PTCD2 H2BC11 GPSM3 SEPTIN7 DOK2 LILRB4 USP20 RPL6 SLFN12L NONO ARHGAP9 SRCAP ATR WTAP PPP1R18 GYPC CHKB SERPINB9 GZMH CALM3 LDHB ALDOA IER2 RPL29 PPT1 ARHGEF3 CASP4 BIN2 H2BC12L IGLL5 CARD11 ADD3 CSNK1G2 AHNAK ANK3 EHBP1L1 SNRNP27 ENSA SEL1L3 GTPBP1 RNF213 MATK EPSTI1 CIITA GIMAP4 SUSD1 PRF1 LASP1 INPP4B H2BC9 AIDA CD3E RCC1 MICOS10 JAK3 SLC71A2 SLC8A1 TYMP LIMD2 INPP4A DEF6 VPS13C SEPTIN1 STK11IP MIIP MARCKSL1 OXSR1 PLEKHF1 DNAJB6 HLA-C ARHGEF1 USB1 TBCC PGP MYO9B JUND GRK6 ME2 COL1A1 MFAP4 ZBTB4 FNBP1 UBXN11 KCTD7 NSD3 H4C6 RNF115 AP1S2 MUS81 TES S100A9 KLF2 RPL18 SERPINB6 EIF3A BIRC3 STX4 HIGD2A DENND5A RBM38 NAA16 H2BC21 ITGAX ANAPC7 ARL8B PRKCH XPO6 PNMA1 MYL12B CCL2 PIK3CD ZNF83 PSIP1 H2AC19 EOMES PLEKHA4 XAF1 KCTD5 MARCKS DCK MYC DPYSL2 CD93 CXCL9 ZFP36 ITGA4 TMC6 CCZ1 BTG1 GIMAP6 SELENON RNF19B TMSB4X MFNG XCL1 GMPR2 PAN3 CGAS GALC NME2 IL2RG SHISA5 ARL4C FYN EMB SLC1A5 KCNAB2 CBX3 DDX6 USP1 INPP5K STAT1 GZMK SNAP23 H2AC21 XIAP GSN GGPS1 RPL38 STK4 RPS26 SKAP1 ADAM10 PDLIM1 RGL1 M6PR EAF2 KHSRP CDK11A JCHAIN H4C8 LRRC37A2 HLA-E HLA-DMA CAMK2D IRF9 ERV3-1 RASA2 PIGS PIP4K2A SLAMF8 WAS GPNMB WHR1 RNF34 LY9 ZBED5 BCL2A1 PIBF1 WASF2 ELOVL1 TUBA1C SOS1 BAZ1A MSN SOD2 THBS2 TLR2 UPK3BL1 CD247 CD226 ABCG1 PIK3R5 NBPF14 SULT1A4 DOCK10 SLAMF7 SLC15A3 SLC44A2 SH3BGRL3 IFI35 TANC1 CNTRL SHC1 HNRNPUL2 S100A4 EGR1 ATXN1 CITED2 ETNK1 UBE2N TAS2R45 UBE2V1 FGR LCP1 HCLS1 GBP1 PECAM1 ITGB2 PCBP4 ANXA1 LYN MPEG1 MYO1G WASHC2A CORO1A TRPV2 USP10 RNF216 CLEC2B AKR1B1 HLA-DQB1 ATP1B3 CAPRIN2 SMARCA5 SAMSN1 PIGL PLCG1 OSBPL3 MEAF6 ATP2C1 RAVER1 CELF2 DCP2 DEDD2 ADCY7 NCOA3 SLC43A2 ARPC3 H1-3 LSP1 HNRNPDL TRAFD1 S100A10 SPECC1L VSIG10 HLA-DMB ZEB2 RIGI CAPN2 RGS10 DUSP22 FASLG RPS27 RPL13 KDM6B RAB37 PTPN22 DOCK8 SLC25A6 ARHGAP17 SGTA AIP C16orf54 PKN1 CD2 DNAJB1 PAK2 ARHGAP25 CYBC1 ABR PBXIP1 CSF2RB FBXW11 RAD51B ZNF267 CYBB TPM4 GNLY HLA-DOB FLI1 EMP3 LILRB3 ACTR3 RPL37A ADA2 SFPQ SPI1 RPS23 APOL6 NAP1L1 MFSD12 PARP14 HSP90AA1 PARVG BLVRA ARL2BP UBE2L6 DAXX RHOQ SP140 FYTTD1 VSIR ISG15 H2AC17 SYK SLC25A29 AGTRAP IKZF3 TAF7 JUNB TNFAIP8 APOBEC3G BATF3 FKBP11 AIF1 RPL11 IL18BP TSC22D4 ADGRE5 S100A11 SNX20 TRIM52 MAPRE1 ANKRD18A IGFBP7 SEPTIN9 TYROBP CAPN15 DDX17 HK3 ATF3 EIF2S2 SAMD9L ZC3H11A
Column: NIHMS2009276-supplement-inline-supplementary-material-6.xlsx-Yellow_Module_Genes-SYMBOL; NIHMS2009276-supplement-inline-supplementary-material-6.xlsx-Yellow_Module_Genes-SYMBOL_updated

Genes (157): NECTIN2 MT1H WDR45 AFMID GCH1 CP TMEM45A SEPTIN10 MPDZ CSE1L COA4 VEGFA TPCN2 CCDC85C SIN3A ADH5 RBBP9 YME1L1 HDAC2 EEPD1 PARK7 MRPL16 ACAD10 VPS13A VKORC1L1 PRODH SPRYD4 PIGP GDAP2 CACFD1 ASH1L STRADB ANXA9 MSL1 MLH3 PTPMT1 TGM2 FH ZER1 IFT88 CHD1L IL4R HAMP TMTC4 SYPL1 FBLN7 CLASP2 MUC3A PES1 PIGK MYO1E BAZ2B ERBB2 WASHC3 COPRS RFFL GPR158 UBAP1 SNED1 PACSIN3 ATP7B ANPEP SIRT3 ALG12 ZFYVE9 ATG12 RSU1 WDR83OS PRRG4 JPT2 ASPG LMO7 PNPLA7 MICU2 AMT L3MBTL4 GOLM2 FGA TMEM167B NME4 TENM1 USP36 SPTSSA LCN12 ARHGEF12 KLF15 ATG4C SAR1A HP BBOX1 ATP2B2 RGL3 GDI1 MAPK8 EXOC5 LANCL1 GOSR1 YARS1 NDUFS6 SLC2A9 USP47 MT1G CAPN3 FIS1 SRA1 CNOT12 RNF111 LBP RCOR1 GLDC EGFR KLHL27 FGG MT1X LSM4 ABHD2 RASGRP2 ZC3H15 PSMD9 MT1HL1 STAM2 TLE1 RGS7BP SLC16A1 TGDS PLEKHA6 TTC36 SAV1 MFSD2A ZBED3 PEX5 UBL5 SLC17A1 MPG TUBE1 AQP11 NDST1 C4BPB MT1M CENPT RHOD ASCC2 CPN1 OR52M1 MT2A XDH WDFY2 DDX23 TM9SF1 BCAM EHD3 SOWAHC SOCS6 TGFBR3 AUH COPZ2 MAP2K7
Column: NIHMS2009276-supplement-inline-supplementary-material-6.xlsx-Pink_Module_Genes-SYMBOL; NIHMS2009276-supplement-inline-supplementary-material-6.xlsx-Pink_Module_Genes-SYMBOL_updated

Genes (166): AGPAT2 SATB2 PDHX VNN1 OXT PRR20G FBXO31 HMGN4 NDUFB6 RGP1 G6PC1 MPZL1 DDC EAF1 FLT4 DMTN SYVN1 CIDEB TCEAL1 PPT2 CCS TRIM45 PYCR3 NDUFAF5 SLC19A2 HMX1 NSG2 TSC22D3 BPIFB2 HELQ SPRYD7 KANSL2 SLC16A12 NFXL1 PYM1 TACC2 ARL2 FAT4 SWSAP1 PCDH1 ANKRD65 METTL5 SLC3A1 SMARCB1 EMX1 MYDGF UROD SRSF9 CELSR2 FGL1 ALPK2 CHST7 ZNF225 PROX1 GEN1 ANKRD39 METTL22 NEGR1 ZFHX4 NRDC GEMIN4 APOA5 SCAMP4 SPOUT1 KPNA3 UVSSA PRADC1 ASL MRPS11 TAF1B KLHDC3 REPS2 MED14 BIVM NEURL1B LCN8 NPAS2 CES3 ZNF574 ACSM5 GPRC5C TMEM41B MCU GAMT HSBP1 GADD45A ISOC2 SLC66A2 THEM5 ZNF548 ZNF511 NUP155 DAP SUPV3L1 PRPS1 HLX ITIH3 GALK2 STXBP5 FGB SERPINA3 DXO CLTB USP6NL MYCT1 NR5A2 TMEM86B WLS RGMB ACO1 HYAL3 UQCRHL C7orf33 ESPL1 MBTPS2 TSPAN13 MACO1 SLC4A4 CABLES2 HEXIM2 ACADVL MINPP1 MYO7A TMEM260 LRIG1 PLEKHA5 RPA3 IFNL1 BLTP1 THRA SENP3 PLEKHG3 EXOSC7 LMTK3 TDRD6 EIF4ENIF1 TMEM273 CCDC43 LCE2D ANGEL1 TFR2 GPR157 SLC24A1 CLDN5 NOP9 PRRG3 SIGMAR1 MPZ DPH6 TMEM82 CAMSAP3 APOF SMIM11 SLC24A2 FST CRYM ARL4D KGD4 ARHGAP10 CLPP NTF3 CYP2U1 GUF1 TAF1 ZNF322 FAN1
Column: NIHMS2009276-supplement-inline-supplementary-material-6.xlsx-Black_Module_genes-SYMBOL; NIHMS2009276-supplement-inline-supplementary-material-6.xlsx-Black_Module_genes-SYMBOL_updated

Paper: PMC11326438 (part 3 of 3)
